Paper: PMC10644098 (part 1 of 4)
Gene lists read by software from the paper's tables and supplementary files (Rummagene). Names were converted to human gene symbols, whatever the organism studied; row order is not kept.

Column: BLOOD_BLD-2023-019721-mmc8.xlsx-all_clusterNK_cells_pat_ctr_Wil-Unnamed_0
Caption: Supplemental Table 7
Genes (1106): PDCD5, RPF1, TXNIP, EEF1A1, RPS20, ATP5MC2, NOSIP, ZCRB1, IFNG, LDHA, SMARCA5, MZT2A, PSMB6, MTFP1, FXYD5, NDUFA1, TFAM, GADD45A, LRIF1, GCHFR, SYF2, NUFIP2, ZNF331, DDX5, FTL, RPL18A, TMF1, HNRNPA0, RPLP0, S100A6, PPIA, ANKRD12, NDUFB10, PNRC2, ATP5ME, CALR, PTTG1IP, PSME2, IDI1, HP1BP3, CHMP1B, SELENOW, THYN1, GTF3A, TXN, NRDC, PRKAR1A, STK4, ATP5IF1, TPP2, RAD21, HMGA1, GSTP1, SP100, KLF6, SUGT1, TRA2A, COX7C, VPS28, RPS19BP1, SEC61B, ANKRD49, GPX4, PTRHD1, FOXJ3, FOSL2, MT-ND3, PAG1, SRSF5, TRAPPC4, TRA2B, GNLY, RPS11, CCDC12, RB1CC1, RPL37, PRDX1, SET, RPS5, SKP1, SKAP2, RPS27, ZNF326, SRRM1, ZRSR2, ALDOA, LRRFIP2, RBL2, SFPQ, IQGAP1, SEC11C, POLR2G, MANF, BST2, RPS7, TMA7, REX1BD, PTPN7, CNBP, CHD6, GON4L, STAT4, CRCP, GAPDH, HMGN1, SSR3, RIOK3, PSMD7, ATP5MC1, POLR2L, ZNHIT1, ATP6V0E1, ELOC, AAK1, VAMP8, AP2S1, MT-ND6, LIMD2, P4HB, COX7B, RHOA, PRR7, CSDE1, RABAC1, NUCKS1, HERC1, BZW1, SNRPG, GADD45G, OGA, SH2D1A, IRF2, MAPRE2, BBX, RAB6A, MAP3K8, NHERF1, TPM3, WDR83OS, TPT1, SH2D2A, KLF3, TCF25, CCL4, CWC15, RBIS, N4BP2L2, BAZ1A, MRPL55, CSTB, HLA-F, ATP6V0D1, AHNAK, SMCHD1, PRDM2, TRAPPC6A, CCT2, PDCL3, JUN, NUTF2, NUDC, CTSC, H2AZ2, CCDC167, TSPO, COX6B1, NR4A2, MAPK1IP1L, EIF3G, TOB1, FKBP1A, EIF1B, EVL, HNRNPUL1, ITM2B, CD99, RNF168, NME3, SPOCK2, HSPB1, RPS12, RPL36AL, RPL3, STX4, RPL4, SERTAD1, COG3, APBB1IP, DYNLL1, NKG7, VPS13C, UQCRB, ARF1, CLK1, WIPF1, YY1, PGLS, SSB, FAU, SNRPE, GZMM, RPL21, ARPP19, CEP57, RPL41, XCL1, PTGES3, MCL1, MED21, CELF2, OAZ1, EHMT1, S100A11, FOS, MT-CO3, NT5C, IFITM2, RALY, EDF1, RHOF, NDUFA3, MT-ND4, STAM, MT-ND4L, IL32, PRKCH, SERBP1, FLT3LG, RSBN1L, RAB11FIP1, RBM8A, RPL15, NDUFA5, SCAF11, TNFAIP3, PPP2R5C, HNRNPA1, PGK1, JUND, ACAP2, ATRX, RILPL2, KRTCAP2, SF3B5, COX8A, MBNL1, RHOG, PRF1, TMEM14B, CTCF, MYL12A, POMP, MIB2, RBM3, SAT1, CHD1, TAPBP, ICAM3, LAMTOR4, ATP5PF, BCL7B, C14orf119, PARK7, NCR3, METRNL, CLEC2B, BDP1, CDC37, GADD45B, RNMT, NR4A3, RPL24, RPL29, PSMB9, SLC25A6, LSM7, ACP1, FAM43A, TRMT10C, LEPROTL1, NIP7, UBXN1, TMSB4X, CARD19, PDIA3, CD48, MYCBP2, PSMD8, HNRNPM, PLAAT4, HSPH1, APRT, RPS24, HNRNPAB, COXFA4, ARL13B, RSL1D1, UBE2D2, NUCLEOLIN, KLRD1, COX6C, HNRNPA2B1, PCM1, DUSP1, EIF3M, COA4, STK17A, SLC25A3, NACA, FNBP4, HSP90B1, EMP3, CD164, AP2M1, UBE2B, CDC42, SMG1, FAM174C, RPLP1, MRPL51, COMMD6, RPS4Y1, TMSB10, CCL5, MORF4L1, MRPL41, KLHL18, TESC, ALKBH7, UBE2G2, DUSP2, KLRB1, EIF3A, DHX30, CNN2, ZFP36, NDUFV2, HSPA6, YPEL3, ATP5MC3, ITGAE, MT-ND2, SELENOK, TMEM258, PRRC2C, EIF3H, RPL37A, G3BP2, CCNH, SC5D, UBA52, PIK3R1, CHCHD2, LAT, ARID5B, ERGIC1, CCDC85B, NAP1L1, RPL32, MYL12B, COX19, STAG2, NDUFS8, DNAJB6, DDX3X, NUCB1, H2AC25, NR1H2, MYH9, PAXX, SRSF7, IFITM1, TYROBP, RPS8, ISG15, SS18L2, DNMT1, ARPC2, HNRNPK, HMGN2, EIF3K, PPIG, CALM2, RPL27, PPM1G, RPL35, MRPL43, HCLS1, PLEK, CD247, PCBP2, RPS16, FOXP1, ATP6V1G1, NOP10, DARS1, ERGIC3, ATRAID, CCDC93, DYNLRB1, MDH2, ANTKMT, RNF125, BTG2, LCK, MIDN, SF3A2, PPP1R2, RPL13A, ISCA1, FYB1, CCT4, ZC3HAV1, SRP14, HLA-DPB1, SERF2, CENPX, GZMA, IGBP1, SNU13, RPL17, RPL5, TUBA1B, PPIB, RAN, ANAPC15, MAP7D1, NDUFB2, EFR3A, JTB, SNRPC, MCRIP1, ATP5MK, NKAP, HNRNPR, PDE4D, CD52, NDUFB11, JAK1, KDM2A, HSP90AA1, BANF1, SNRPD2, S100A4, RPS9, ARL4A, LBH, CLK4, LEF1, YBX1, PNISR, ANKRD37, FGFR1OP2, WSB1, AFG3L2, ARL6IP5, CCND2, WDR1, MPHOSPH8, HSPA4, STAT3, LAGE3, TSPYL1, MAGOH, IQGAP2, PHB1, YTHDC1, PAK2, ZEB2, CYTIP, DGUOK, HLA-A, PFDN5, ATP5F1B, DOCK10, LAPTM5, IER2, RGS10, DDIT4, EPB41, SSR4, RAC1, CACYBP, KRAS, BTF3, FNBP1, TUBA4A, POLD4, NPC2, SOCS1, NHP2, CDC42SE2, RPL7A, RPS18, TRIR, LY6E, RANBP2, SEC61G, FBRS, PDE4B, OCIAD1, HADHA, TRMT112, RSBN1, PPP1CB, CREM, RPS27A, NOP58, COPS3, BEX2, COX14, RSU1, KIAA0040, RACK1, FOSB, LAMTOR1, UBB, NDUFA6, COTL1, HNRNPU, TUBB, RAB5IF, MT-ATP6, LSM3, LUC7L, SNRPB, EML4, RPS2, ENY2, RELB, SRPRA, ATP6V1F, MYLIP, SNRPD1, FCER1G, RPL38, SKAP1, PRMT9, TOMM7, TNRC6B, ERICH1, ARID4B, PPP1R16B, ZC3H15, RPL23, CTSW, SSR2, IFITM3, SRSF3, SRGN, HSPD1, TOMM5, ARL6IP1, SAFB, RNF181, XBP1, MYL6, COPS9, RSRC2, SIGIRR, RAB2A, AMD1, PSMA7, SRP54, HINT2, TRAF3IP3, PLIN2, NOP53, ARPC5, MBP, JPT1, HSP90AB1, MIF, ETF1, EEF2, RPS13, SRSF10, RPS15, CCNI, EEF1D, DNTTIP2, FKBP2, ATP6V0C, RPS3A, NDUFS5, EIF1, PDCD4, CDK2AP2, ANAPC16, ARGLU1, PABPC1, PFN1, EIF1AX, MIER1, H2AZ1, TSPYL2, BTG1, NXT1, DNAJC15, TRAPPC1, RNASET2, TBCB, EIF3E, CIAO2B, IFRD1, ANAPC11, ID2, FLNA, SNX6, GLUD1, UQCRH, FKBP11, LAMTOR5, UQCRQ, VIM, RPL34, NDUFB4, UXT, RANBP1, KLF2, RPL26, C19orf53, UBE2L3, HNRNPC, POGZ, CD55, PCBP1, SINHCAF, FIBP, ST13, DEK, TUT4, SRRM2, H4C3, ACAP1, NEDD8, ID1, DDX21, ACIN1, GPR65, MCFD2, CMC2, RPS4X, SF3B1, NGRN, SLTM, RUNX3, RPL13, SPTY2D1, H3-3B, TAF7, CD63, MZT2B, RPS21, AKAP13, SON, SARAF, POLR2F, RPL28, SLC38A2, CLTA, DCXR, CD74, LTB, HMGB1, PSMB1, RPL36, METTL5, YME1L1, PHF14, ARHGDIA, DERL2, TSTD1, RPL31, EIF4G2, STIP1, EZR, TMEM219, POLR1F, CMC1, MT-ND1, NAA38, SRSF2, TPR, PTPRCAP, AREG, HACD3, PRKCSH, HLA-DRB1, CAPZB, DDX6, USP1, KCNAB2, CLIC3, CUTA, TIMM13, STK17B, PTP4A1, ELF1, CKS2, ZNF830, PCF11, TMEM134, RPL11, HLA-B, COX6A1, LITAF, KMT2E, TNFAIP8, CBX3, NDUFAF4, HNRNPA3, FOXN3, GMFG, ZNRD2, COX7A2, APPL1, CCL3, VAMP5, PARP1, ARF5, UQCR10, DNAJB1, B2M, MRPL18, SEC11A, MYADM, HINT1, FTH1, FAAP20, MTDH, IKZF1, FMNL1, GABARAP, RWDD1, SMARCA2, TSC22D3, EEF1B2, ANP32B, SEM1, EIF3L, CHD2, HLA-E, LDHB, COX4I1, ELOB, HNRNPDL, BRK1, RPL12, ZFAND2A, RPS19, H1-2, ITGB2, HLA-C, MMP24OS, PSMB2, SEC62, S100A10, TERF2IP, ARPC3, GSTK1, TBCA, TAGLN2, YPEL5, NDUFAF3, IFT25, ARLN, NDUFA2, JUNB, NUDT1, TUBB4B, RNF213, CD69, ABRACL, AKAP9, NDUFS6, ATP5F1A, RIN3, PPDPF, RPL27A, TIMP1, LYAR, IL7R, H2AJ, PHIP, HSPA1B, GZMH, PSMB3, BAX, TOMM20, CEMIP2, DDX24, HSPA8, HSPE1, PRP4K, HCFC1, DDX46, DRAP1, VPS29, FUS, SF1, NFKBIA, COPE, ZNF706, HDIP1, FAM133B, PQBP1, SCAND1, ID3, OST4, EIF3F, MT-ATP8, RPL30, UBE2D3, BRD2, IRF1, IK, GTF2I, TUBA1A, MT-CO2, HSPA5, REL, RPS23, TAX1BP1, NME2, CCNL1, RPS14, RPS29, UTRN, KRT10, SLC2A3, RPS25, SAP18, MT-ND5, SF3B2, PLAC8, RPL36A, CST7, ARL6IP4, TMX4, TMBIM6, GFER, CXCR4, SUB1, HMGN3, FABP5, ISG20, MICOS13, SRSF11, PRDX2, SDCBP, TNFSF14, MRPL14, CAST, RPS3, MTPN, PDXDC1, CIRSR, IDH3G, BBLN, RNFT1, ENO1, BACC1, SDF2L1, OSTF1, RPL18, MT-CYB, PA2G4, COX5A, STMN1, TLE5, DAZAP2, DBF4, PGAM1, HSPA1A, RAB8B, PRDX6, RAC2, PAF1, NUP58, TMEM147, SLC25A5, SELENOT, SOX4, DHX36, TMEM183A, EMC3, SUMO1, RPSA, CD3D, RPS28, ARHGDIB, FLI1, SERP1, ITGB1, CFL1, TFRC, NFAT5, PEBP1, CHIC2, ADD3, C12orf57, MAP1LC3B, LSM2, EFHD2, SBDS, LCP1, MRPL54, RPL23A, PBDC1, ZFAND5, CD44, OSBPL8, POLR1D, GNL1, RPL7, SYNGR2, ATP6V0B, TIAL1, DAD1, UBC, TPM4, RPS6, CIB1, RPL14, CHCHD10, UBXN4, CENPK, HMGB2, NCBP2AS2, SH3BGRL3, TIPARP, HMOX2, SMDT1, TMEM160, NDUFB9, CALM1, PTPRC, NLRC3, GTPBP1, FIS1, INSIG1, TAGAP, YWHAB, RPLP2, TCIRG1, GADD45GIP1, EBP, YWHAZ, ERP29, TRAPPC2L, RPL10A, CRIP1, ATP5F1D, FBXO34, DAP3, HNRNPH3, PDHB, TOP1, IMPA1, RBM39, ARL4C, LGALS1, CLIC1, TLN1, PRELID1, BHLHE40, KTN1, H1-10, COMMD5, TPI1, SQSTM1, NSA2, ZFP36L2, TXLNG, SLC39A10, LUC7L3, USP16, ANXA1, AURKAIP1, NUCB2, RPL8, DBI, CORO1A, EID1, EIF2S2, YAF2, IDS, MAPKAPK3, LMNA, LUC7L2, RASSF5, PSMA6, ATP1A1, PAIP2, RPL10, DHX9, GNG5, TCEA1, USP15, ISCU, UBE2S, ZFP36L1, RPL6, RPL9, SUMO2, NDFIP1, ALOX5AP, RPS15A, ASXL1, SUPT4H1, EIF5, ATP5PD, EIF4A2, PRMT2, RPL19, RHOH, WASF2, REEP5, UFC1, PPP1R15A, RPL22, C9orf78, ADGRE5, LSP1, ITGAL, VPS37B, OCIAD2, HCST, COX5B, PFDN2, CD96, PSME1, APH1A, TMEM167B, ACTB, ELL2, CD37, SIVA1, ELOVL5, RC3H1, IGF2R, HOPX, TIPRL, ARHGAP9, TPST2, NASP, RPL35A, KPNA2, RBX1, METTL21A, DCTN3, ARPC5L, ATP5MG, SOD1, PRDX5, AKAP17A, CYBA, UBL5, EPC1, POLR2J, BIRC3, DOCK8, DNAJA1, CD7, PNRC1, F2R, XCL2, ATP5F1E, RPL39, NPM1, RGCC, MRPS6, METTL26, RSRP1, GUK1, TARS1, LRRFIP1, RPS26, FAM177A1, GNG2, SSU72, PCMT1, HIGD2A, EIF5A, CNOT6L, TMEM243, COX16, RNF115, CEBPG, ACTG1, GYPC, C1orf122, RBMS1, MT-CO1, DIPK2A, PTMA, RPL22L1, ATP5MJ, CALM3, CIRBP, H3-3A, NR4A1, MALT1, FAM107B, RAP1B

Column: BLOOD_BLD-2023-019721-mmc15.xlsx-all_clusterlate_stage_pat_ctr_W-Unnamed_0
Caption: Supplemental Table 14
Genes (969): EEF1D, NDUFB9, HNRNPDL, ANP32B, COX6C, RAB2A, SNRPD1, RCSD1, PQBP1, GNAS, ZC3H15, UBE2L3, NME2, HSPA4, NIBAN3, SFPQ, EMP3, PPP1CA, EIF3M, REST, PRPF40A, SHOC2, RPL6, CAPZB, PCGF5, GADD45GIP1, TSPO, TOMM20, CYBA, POLE3, JMJD1C, FOSB, PRKCB, RPL35A, LYN, NSD3, PKM, PRDX6, LBH, LAMTOR4, RPS27, RPS29, NFKBIA, NUSAP1, RUBCNL, MT-CO3, PRSS57, PCF11, CKS2, CLTA, MT-ND4, SMIM26, VIM, IER3, VAMP8, SYK, ATP5MC3, NDUFA2, PFN1, DNAJC1, ARPC3, TMSB4X, GTF2B, MSI2, ZCCHC7, DYNLL1, NUDT1, JPT1, BZW1, PRDX5, HMGB1, SNRPD3, GPX4, PTPRC, TOMM7, ZFP36L2, RPS13, ANKRD28, TMPO, HMGN3, BTG2, ATP5MC2, RPL9, ATP5PF, USP16, CSF3R, JUND, PTGES3, RBM39, PRELID1, CNBP, UBC, ZEB2, COX4I1, YWHAH, EID1, SCAND1, ETHE1, NDUFB2, RPL41, H2AJ, REX1BD, ITM2B, ATP6V0B, H1-5, PNRC1, RPL23A, PSMB9, HNRNPH1, SP100, CELF2, EEF1A1, IK, HSP90AA1, TPT1, DBI, KRT10, SMDT1, USP22, HNRNPU, PARP1, WASF2, RGS2, NDUFB10, DYNC1H1, RBM3, MAN1A2, ACTG1, CD164, COL6A3, HMGA1, YWHAB, EIF4B, TLE5, EIF4A2, ROCK1, ATG101, SMIM24, CIRBP, H2AX, RPS27L, CDC25B, AKIRIN2, GNA15, RPS15, RPL22, STAT3, SEC11A, EDF1, PPIB, YTHDC1, ARPP21, SRP14, FOXP1, HMGB3, RELB, EIF5, IGBP1, MAP1LC3B, YBX1, SKP1, PRDX2, BRD4, TXN, MIDN, RPS4Y1, SON, HNRNPC, CD38, NAA38, NHP2, EEF2, TSPYL2, SPCS1, RPS7, PHPT1, MYL12B, STK17B, RPS24, VPREB1, SRSF10, CUX1, ZNHIT1, FUS, CCNI, SNRPD2, RNPS1, ATRX, PTPRE, DDX3X, VDAC2, ARL6IP4, RPL12, WSB1, SLC25A3, ATP5F1D, POLR2L, RNF114, RNASEH2C, RPL37A, SPINK2, ANKRD11, IER5, HLA-DPB1, JUNB, SERF2, FIS1, PRDX1, MZT2A, LRRFIP1, ZNF706, LSM7, BRD2, H2BC12, ATP5F1A, LAMTOR2, HLA-DQB1, SSNA1, PNISR, REL, KRTCAP2, SPTBN1, SARAF, GAPDH, ARHGDIB, HNRNPAB, OAZ1, RPL24, ELF1, KIF2A, YPEL5, RPL11, MT-CO1, MARCKSL1, HSBP1, CLIC1, HSPA6, TUBB, RPL29, GMFG, RPS15A, MT-CO2, NDUFS8, FAAP20, RPL22L1, GNG5, UQCR10, DUT, TAF15, YY1, OSBPL8, RBM25, RPS23, TPM4, RPL18, RPS16, SRSF2, HSPA1A, MRPL18, USP15, RTN4, MZT2B, CXCR4, YBX3, HADHA, MCL1, RBMX, CCND3, COX8A, RGS16, LAT2, SS18L2, GRB2, PCM1, ZFAND2A, CD99, TFDP2, EIF2S3, IGLL5, RPS8, RANGRF, HLA-DQA2, SRP72, HSPA8, SF3B6, H1-4, SF3B2, AIF1, PTTG1, HSPA9, RSRP1, NSMCE1, DDX24, EIF1B, RPL38, SYVN1, CUTA, IER2, LGALS1, RPL27, ATF4, HMGB2, ARF1, C19orf53, MT-ATP6, RBM8A, ELF2, MYL12A, CCT5, RPS4X, HLA-A, CD63, MZB1, JAK1, EIF3I, H1-10, HSPA1B, ACTR3, DNAJA1, KLF10, NCF1, HLA-DMA, COX6A1, CD24, ELOB, IRF4, H1-2, LCP1, CCDC191, RC3H1, PA2G4, HLA-B, XRCC5, MYL6B, BST2, RPL7A, TAF1D, NASP, MT-ND1, YWHAZ, HLA-DQA1, PFDN2, SF3B5, HSPE1, PTPN1, RBM17, APBB2, CCT3, GDI2, UQCRB, RABAC1, RPL10A, TSC22D3, RPLP1, TOP1, RUNX1, NOP10, RPS12, BBLN, ACAP2, EIF4H, CDKN2D, SRRM2, LUC7L2, SNX2, KPNB1, MAGOH, KHDRBS1, PPP1R18, DOCK8, NR3C1, LY6E, ZC3HAV1, RPL36A, S100A6, ALKBH7, CD37, TFAM, CD55, H1-3, ERO1B, RPL10, CHLSN, H1-0, HSP90B1, VDAC1, RPS5, RSBN1, CCT4, ATP6V1G1, CCT6A, RPL7, OGFRL1, BANF1, H3-3B, YWHAE, COXFA4, UBB, UFC1, WDR83OS, MT-ND3, SELENOH, HLA-C, ZRANB2, METTL26, CD69, TRA2A, NDUFB4, CMTM7, AP2S1, BTF3, RWDD1, DDX6, HLA-DRB1, ZFP36, SF3B1, TMEM131L, SLC25A5, METAP2, SERTAD1, PPP1R10, SRRM1, KMT2E, RPAIN, RPL3, MRPL57, RPS3A, ATP5ME, TUBA1A, PSMB3, ARHGDIA, ERP29, EIF3K, BAX, SIVA1, RB1, IRF1, ZFP36L1, RPL13A, PAK2, EGR1, CHD1, UCP2, SPIB, NPM1, NIPBL, RPL39, VCP, CENPX, RPS17, YWHAG, CALM3, NUFIP2, RPL23, TNRC6B, PLCG2, APRT, H2AZ1, PDIA3, RPL30, RSF1, CBX3, OST4, DDAH2, CLK1, RBX1, ZNF428, PSMB4, RPS11, PCBP1, IFITM1, PSMB6, EIF3H, HLA-DRA, DEK, SAP18, CDC40, NXT1, PLAAT4, GPBP1, MTSS1, COX5B, SOX4, MRPS6, C1QTNF4, SELENOK, CD79A, UHRF1, PPP1R15A, RAN, YWHAQ, CARHSP1, DNAJA2, PTMA, TIA1, SLC25A6, PHIP, ATP5MC1, SRSF3, CD79B, ASXL1, RPS26, RPL31, HNRNPH3, IGLL1, MCFD2, SERP1, HNRNPK, ATP6V1F, FTH1, ENSA, EIF4A3, RPS18, RPS19, RB1CC1, BACH2, SMG1, HNRNPA1, CDK12, SUB1, PTRHD1, ATXN7L3B, EIF6, UBE2B, ANP32E, GADD45B, PABPC1, A1BG, ABCF1, PIK3AP1, TUBA1B, TAPBP, NME4, PJA2, LAPTM5, CHD4, SAT1, TAX1BP1, UBXN1, ARPC2, CAMLG, MRPL51, FKBP1A, FXYD5, RIOK3, C12orf57, EIF4G2, MORF4L1, SEC62, DDX17, MBNL1, SRSF11, TCEA1, GTF3A, CFL1, PARK7, TXNIP, STIM2, SNRPB, RACK1, RPL13, U2SURP, KLF6, MPO, PHF14, PPM1G, DNAJB6, ID3, UBE2J1, MACROH2A1, USP1, PPP1R2, IQGAP1, EPC1, AURKAIP1, DNAJB1, NSA2, CD47, EIF5A, HNRNPUL1, UBE2D3, TMEM258, STMN1, MT-ND6, NPC2, GABARAP, RPL27A, GUK1, NPW, SSB, SCAF11, RHOA, NDUFA1, CALR, CKS1B, TAF7, SEC61G, PEBP1, N4BP2L2, ATP5IF1, UXT, SET, TRAM1, ARL6IP1, MIS18BP1, GYPC, PTPRCAP, CSDE1, SF1, SSH2, SQSTM1, MT-ND5, REXO2, ENY2, CIAO2B, UBE2D2, NFKBID, RBBP6, TBCA, RPL14, VPREB3, ARMH1, PFDN5, IFI6, CCDC69, MRPS21, UVRAG, NUCB2, TUBB4B, P4HB, NONO, SEC61B, ACTB, ATP5MF, APLP2, MT-CYB, RSBN1L, TMEM243, HNRNPR, UQCRFS1, RTF1, LDHB, HNRNPD, NUCLEOLIN, HMGN2, NOL7, FABP5, MARCKS, MYL6, TCF25, PSMB8, RPS25, ILF3, BCLAF1, COX7B, KLHL24, PSMD12, RPL36, CXXC5, SELENOF, HSPD1, POLR1D, AHDC1, MTPN, ACIN1, CANX, TTC7A, NACA, PPIG, SLTM, AEBP1, EWSR1, PPDPF, CALM2, MOB1A, PRKCSH, RPL19, BMP3, TERF2IP, RPSA, SH3BGRL3, IFITM2, ATP5F1C, RNF181, PHACTR1, LUC7L3, CWC25, VPS28, DDX46, FTL, CCNL1, RPL35, HSP90AB1, PSIP1, TMEM147, APBB1IP, ISG20, ATP5MJ, TMSB10, LSM2, TRMT112, PXK, AFF4, MME, PHB2, GLUL, TPI1, RPS9, HERPUD1, MIF, VPS51, EIF3F, HIGD2A, RPS6, PRRC2C, LTB, UQCR11, CASC3, TCP1, UBA52, RPS2, SNRPC, COX6B1, OCIAD2, AKAP12, MSN, ID2, RAB11FIP1, RGS19, SERPINB1, DYNLRB1, SELENOT, CDKN2AIP, CACYBP, C11orf58, NDUFB6, CDK6, SUPT4H1, CCDC85B, RPS3, SYF2, AFF3, SSBP2, AKIRIN1, PPIA, HLA-E, ARGLU1, RPS28, SMAP1, HNRNPA0, BOD1L1, CHD9, LAMTOR5, MLXIP, TMEM256, POLR2G, PSMB2, FNBP4, SNRNP200, CDK2AP2, H4C3, LHPP, GSTP1, BCL7A, HINT1, RAC2, HERC5, ST13, PNRC2, NENF, SUMO2, COPE, HCLS1, RPS20, RPL32, MTDH, RPL18A, RPL5, RPS19BP1, RPS27A, REEP5, EIF1, ATP5F1E, CDC42, SRSF7, ETS2, SPCS2, UQCRQ, ATP5MG, LDLRAD4, EZR, SNU13, MDK, NUCKS1, SERBP1, LSP1, BRK1, RPL8, CD44, RPLP0, TCL1A, RPS14, POMP, PSMB1, RNF10, SOD1, DNAJC15, HMGN1, PGLS, COX7A2, EIF3G, MT-ND2, RPL15, MICOS13, H2AC8, BEX3, SSR4, ETV6, HP1BP3, S100A4, CALM1, IMPDH2, H2AC6, RPL36AL, DUSP1, B2M, RPL28, ARF5, RBIS, RAD21, B3GNT2, CD52, TKT, RPL17, SRGN, COX7C, PCDH9, PSME2, TAGLN2, RAP1B, IKZF1, CST3, FOS, ZCRB1, HLA-DPA1, PSME1, PSAP, ITGA4, RPL4, SLC38A2, RNF7, NOP53, TPM3, ANAPC11, HNRNPA2B1, NEIL1, CDC37, CHCHD2, TIFA, HNRNPA3, EIF3D, PCBP2, RSL1D1, APPL1, NOP58, ERH, CD74, DDX5, TCF4, PSMA7, DCTN3, SNRPE, ANKRD10, ITGAE, COMMD6, DAD1, MYADM, DRAP1, CCDC12, COX5A, NR4A1, PIK3R1, RPL37, PNN, RPL26, LSM5, CLINT1, BPTF, TAOK3, PRRG3, EIF3E, ANP32A, TRAPPC6A, SNRPF, FAU, YME1L1, SH3BGRL, NDUFB11, NEDD8, PPP1CC, RAC1, HIF1A, DAZAP2, HNRNPM, BTG1, DDX21, TRA2B, FAM107B, H3-3A, CCT2, AP2M1, ROMO1, LIMD2, NDUFS7, RPL21, TRAPPC1, ZNF296, NAP1L1, FYRD1, ENO1, H2AZ2, RSRC2, PAIP2, TPR, ARID4B, NFKBIZ, RPLP2, HSPA5, MAD2L2, IFITM3, RPL34, NDUFS6, MRPL54, EIF3L, TRIR, LSM3, SRSF5, UBL5, MT-ATP8, NCOR1, TIMM13, HSPB1, NDUFS5, UQCRH, SNRPG, ATP5F1B, SSR2, COX14, HLA-DRB5, TMA7, GLRX, EEF1B2, RPS21, SSBP1, CYFIP2, ANKRD12, JUN, MGST3, STAT1, TMBIM6, MT-ND4L, JTB, FBL, PAX5, GTF2I, TYMS, ATP6V0C, HSPH1, RSL24D1

Column: BLOOD_BLD-2023-019721-mmc14.xlsx-all_clusterpreBII-small_pat_ctr-Unnamed_0
Caption: Supplemental Table 13
Genes (788): UBE2D3, RPL37A, RPL14, USP16, SF1, UBA52, RPL36AL, RPS20, PTP4A2, PTPN1, APRT, B2M, PNISR, COX7A2, EEF2, SEC62, ATP5ME, ATP5MG, EGR1, YY1, CD44, TOMM20, PPP1CA, TRAM1, ERO1B, HSPA4, SSBP1, RPL22L1, ATP5MC2, CUX1, ID2, SF3B2, ATP5MJ, CD55, RPL13, RSBN1, SPTBN1, SET, LSM2, PRRC2C, ATG101, TAF1D, H3-3B, IGBP1, CDKN2D, PRDX6, HLA-A, BTF3, PRP4K, NR4A1, TUBA1A, SARAF, RPS13, PRPF40A, MT-ND4, SNRPD3, ACAP2, CAMLG, CORO1A, RPSA, GNG7, UBXN1, G3BP2, HIF1A, HINT1, TPR, RPL15, UQCRH, APBB1IP, HNRNPA3, TMBIM6, AKIRIN2, TMEM50A, MT-CYB, RGS16, EID1, SON, RPS25, GAPDH, RACK1, HNRNPM, NDUFS6, RPS9, LAMTOR5, CD37, MT-ND5, CLK1, RPS24, H2AZ2, POLR1D, ZEB2, TBCA, PRDX1, SYF2, MSI2, BANF1, GUK1, SNRPC, RAB2A, SERF2, CUTA, SMIM24, PFDN5, ZNHIT1, RPL19, POMP, RAN, ATP5MC3, TCEA1, TXNIP, NDUFB2, BACH2, SERPINB1, FOXP1, SRSF5, RAB11A, BRK1, RAB11FIP1, RPL10A, BAX, HSPD1, BCLAF1, SELENOH, PHACTR1, RPL12, SAP18, AHSA1, SRSF10, HLA-DRA, SOD1, HSP90AB1, DCTN3, SERTAD1, RPL6, CIRBP, EIF5A, HLA-C, NUCKS1, RPS26, GNG5, ANP32A, RBM25, ETV6, PAK2, BST2, RPL27, CDC42, SEC61B, CCDC191, SERBP1, SNRPD1, MRPS21, DYNLRB1, ROCK1, NIBAN3, RPS15A, COX5A, SSNA1, DNAJB6, AKAP12, MT-CO3, TRA2A, EEF1D, BBLN, DNAJA2, HNRNPU, EIF5, TCF25, RGS19, COX6A1, FIS1, HSPH1, NEIL1, RBM39, CIAO2B, PSME2, RGS2, TAGLN2, KRT10, YPEL5, HLA-DQB1, RBIS, HSPA8, H1-2, FOS, PGLS, RPS29, ERP29, CCT4, GLUL, BTG1, PTPRCAP, EIF4A3, RUBCNL, PHB2, SNRPD2, ARMH1, PEBP1, RPL18A, TUBB, RPS15, PTMA, RPL9, SCAND1, DDX5, CDKN2AIP, CSDE1, HADHA, DDX54, DEK, RSRC2, ATP5F1B, MT-CO2, RPL27A, TPM3, TRIR, SEC11A, MACROH2A1, C19orf53, IGLL1, CCT2, NFKBID, C12orf57, FOSB, CYBA, TAPBP, RPS21, RPS12, SPINT2, SPINK2, YWHAH, RPL23, PTTG1, RPL39, SQSTM1, SLC25A5, ACSM3, COX14, GYPC, NHP2, RPL35A, RPS4Y1, SINHCAF, SNRPF, PCBP1, RPLP1, COX8A, CLTA, AIF1, SLTM, NDUFS7, BRD2, GSTP1, HLA-DMA, CDK2AP2, EEF1A1, RCSD1, DNAJB1, EIF3K, LIMD2, RPL38, RPLP0, VDAC1, RB1CC1, RPS2, SRSF11, VIM, TNRC6B, HNRNPC, PABPC1, KRTCAP2, EIF3H, OAZ1, RBM3, ERH, SOX4, NR3C1, NDUFB4, COX5B, RPL10, SNU13, GMFG, ARGLU1, HNRNPK, MYL6, UFC1, ZFP36L2, USP15, DDX3X, LAPTM5, ARL6IP4, TMSB10, TMA7, PSMB4, ATP6V1G1, RPS3A, PCDH9, UCP2, YWHAQ, KLF10, SCAF11, MT-ND3, HSPA1B, ZC3H15, CHCHD2, MZB1, POLR2L, PFN1, NEDD8, SNX29, A1BG, TCL1A, CXCR4, TRA2B, UXT, SLC38A2, EIF1, TIFA, ALKBH7, ATP6V0E1, DDX17, RPL41, CCNI, ST13, BZW1, ATF4, SF3B1, TMEM258, EZR, MAGOH, YBX1, ERGIC3, SERP1, LAMTOR4, MYL12B, STK17B, MIF, MRPL54, CLINT1, NDUFS5, OGFRL1, RPS16, TSPYL2, RBMX, SKP1, EIF4B, CD69, ARID4B, CKS2, RPL35, LUC7L3, MT-ND6, PAIP2, PSMB9, CD24, CD52, NDUFB9, GPX4, CCDC107, RC3H1, H2AZ1, GABARAP, MAN1A2, RPL13A, ARF5, PFDN2, DAZAP2, COXFA4, RPS27, TOP1, NDUFB11, KLF6, SUB1, ZNF106, JUND, GPBP1, SMIM26, RPS19BP1, EIF3F, OSBPL8, ELOB, HSP90AA1, ITM2B, MTSS1, PPP1R2, CCDC85B, METTL26, TPT1, RPS28, AFF3, NASP, RWDD1, NUCLEOLIN, JTB, PPM1K, ATP6V0B, MZT2B, SRSF3, VAPA, ARLN, HP1BP3, SSR2, RPS19, PTRHD1, VPREB3, HLA-B, RTN4, NONO, HLA-DRB5, UBB, RBBP6, RBM8A, RPL17, UBE2D2, SNRPG, HNRNPAB, SUPT4H1, FAAP20, RPL32, RPL28, NOP53, PPIA, NDUFB7, UQCRFS1, EMP3, CCDC69, STMN1, CLMB, MARCKSL1, CFL1, ELF2, TMEM243, RHOA, SNRPB, YBX3, NDUFS8, RPS6, PARP1, NUFIP2, ZNF706, SNRPB2, BCL7A, PDIA3, SMDT1, WDR83OS, LYN, RBM17, RPL3, HMGA1, TCF4, PTPRE, SRRM2, RPS18, GDI2, SNX3, RPL23A, RPS3, VPS28, EDF1, ZFP36, CD79B, FBL, LSM7, OST4, AFF4, BMP3, RPL24, ATP5PF, JPT1, COX4I1, PRDX5, FTH1, RSL1D1, JUNB, NCF1, ZNF22, GTF2B, YWHAZ, CD38, DAD1, CD99, DDX21, ITGAE, AURKAIP1, MRPL18, H1-10, MPC2, HSPA5, TFDP2, JUN, UBXN4, NPM1, CDC37, PPIB, HLA-DQA1, PPDPF, UBC, EIF4A2, MIDN, RNF7, GABARAPL2, PNN, MIEN1, COX6C, RPS8, ID3, MRPS6, BPTF, RPL7, HSPA1A, SAT1, EIF3E, ZFAND2A, IFITM2, DDIT4, NDUFA1, HNRNPA0, MYLIP, ISG20, TMEM256, ZNF428, RPL21, AP2S1, NFKBIA, H1-4, H2BC12, SUMO2, HMGN2, CIB1, FXR1, RPS5, MT-ATP6, EIF4H, EIF3L, SLC25A3, DYNLL1, HMGN1, ACTG1, SRRM1, MARCKS, TRAPPC1, ZNF296, LHPP, AKIRIN1, YWHAB, GNAS, YWHAE, HMGB2, ATP6V0C, SBDS, KLHL24, RB1, RABAC1, PSMA7, NAP1L1, DUSP1, SYK, HLA-DRB1, POLR2G, ENY2, EIF3M, NDUFA2, SSBP2, REXO2, KMT2E, RPS14, SELENOK, NACA, PSME1, ASXL1, SPIB, ARF1, TLE5, TSPO, PIK3R1, MLXIP, NME2, SNRPE, MT-ND1, H2AC6, ARPP21, RPL30, RPL22, DNAJA1, SELENOF, COX6B1, MBNL1, NPC2, CALM2, HERPUD1, NSMCE1, N4BP2L2, CCT3, MTPN, WASF1, ARPC2, FAU, RPL36A, ATP5F1A, CD74, MTDH, PSMB3, JMJD1C, PARK7, LBH, DDX24, RPL8, APBB2, RPL36, UBE2J1, UQCR10, DRAP1, WASF2, LDLRAD4, FABP5, NOP10, PLEKHA2, IFITM1, CFAP73, RPL11, TRMT112, RAC1, LDHB, APLP2, TSC22D3, HSPE1, COX7B, SF3B6, CD72, COX7C, SF3B5, RPL26, TOMM7, CXXC5, RBX1, MORF4L1, EEF1B2, UBL5, RPL4, ZFP36L1, MT-ND2, DDX46, SH3BGRL3, TAX1BP1, HSP90B1, NDUFB10, PSMB1, RSRP1, HNRNPA2B1, RPL34, RPS4X, H2AJ, MYL12A, TIMM13, GRB2, RPS23, CMTM7, PSMD8, MAP1LC3B, TERF2IP, GADD45B, HLA-DPA1, BTG2, SSB, ANKRD12, NFKBIZ, LRIF1, TKT, SRP14, UVRAG, EPC1, CDK6, FNBP4, C11orf58, DDAH2, ATP5MF, CD79A, EIF3G, RPL18, EWSR1, HIGD2A, TMEM131L, HLA-DPB1, CCT6A, DBI, AKAP9, VPREB1, PNRC2, TMEM123, ACTB, BBX, TXN, CACYBP, IFITM3, JAK1, RPS7, VAMP8, SFPQ, UQCRB, HSPA6, PRKCB, TMSB4X, YTHDC1, FXYD5, EIF2S3, PCBP2, S100A4, CNBP, HMGB1, MYADM, HSPB1, FUS, CDC25B, RPLP2, PSMB6, PRSS57, NUDT1, IER2, CALR, ATP5F1E, ANP32B, PNRC1, RPL29, CCDC12, SIVA1, MYCBP2, SSR4, IRF1, IGLL5, ATP6V1F, PRDX2, HLA-DQA2, WSB1, HNRNPDL, ANKRD11, ARHGDIB, RPL5, EIF4G2, ELF1, TUBA1B, ARPC3, FTL, ZC3HAV1, H3-3A, CLIC1, SEC61G, SRSF7, SRSF2, RPS27A, TUBB4B, REL, MT-ND4L, LRRFIP1, PTGES3, PPP1R15A, H4C3, ENO1, RTF1, CCNL1, ATXN7L3B, STAT3, NIPBL, MT-ATP8, RPL37, TAF7, MT-CO1, HLA-E, CDC40, SHOC2, CALM1, ATP5F1D, SLC25A6, RSF1, NSA2, DESI2, RPL7A, RPS11, HNRNPA1, PPP1R18, RSBN1L, EIF1B, HMGN3, RPL31, COMMD6, YME1L1, IRF4, UBE2B, MCL1
